Paper: PMC6990554
Source: Rummagene, which extracts columns of genes from supplementary tables. Genes are given as human symbols even where the study used another organism, and not in the table's order.

Column: 12935_2020_Article_1108.nxml--Gene_symbol
Caption: CircRNAs act as hub nodes in biological networks. Five downregulated circRNAs (hsa_circ_0001955, hsa_circ_003**2**)  Features of 9 selected circRNAsCSNK1G1CEP128KIAA0889EIF3IFNTASNTB2TRIM24DNA2BVES
Genes (9): SNTB2 CEP128 MTCL2 FNTA DNA2 TRIM24 CSNK1G1 POPDC1 EIF3I
